Paper: PMC12855878
Source: Rummagene, which extracts columns of genes from supplementary tables. Genes are given as human symbols even where the study used another organism, and not in the table's order.

Column: 42003_2025_9413_MOESM4_ESM.xlsx-Figure_6e-Genes
Genes (10): FASN, CXCR4, KRT8, CCDC80, TACSTD2, MLPH, EPCAM, LUM, PTPRC, POSTN

Column: 42003_2025_9413_MOESM4_ESM.xlsx-Figure_6f-Genes
Genes (10): CD3E, CTTN, SERPINA3, NCOR2, PTPRC, DSP, KRT7, IL7R, CXCR4, TACSTD2
